Paper: PMC9599636
Gene lists read by software from the paper's tables and supplementary files (Rummagene). Names were converted to human gene symbols, whatever the organism studied; row order is not kept.

Column: cancers-14-04992.nxml--Immune_Infiltrating_Cell_Markers
Caption: also demonstrated strong correlations with PYCARD, while this phenomenon was not found in SKCM (**Table 1**)  Associations between cell signature of immune infiltrating cells and PYCARD mRNA expression in KIRC and SKCMCell TypeCD8+ T cellCD8BT cell (general)CD3DCD3EB cellCD79AMonocyteCD115 (CSF1R)TAMCD68IL10M1 MacrophageIRF5CD80COX2 (PTGS2)M2 MacrophageVSIG4MS4A4NeutrophilsITGAMCCR7Natural killer cellKIR2DL3KIR2DL4KIR3DL1KIR3DL2KIR3DL3KIR2DS4Dentritic cellHLA-DQB1HLA-DRAHLA-DPA1HDAC1 (CD1C)BDCA4 (NRP1)CD11c (ITGAX)Th1STAT4STAT1IFN-γ (IFNG)TNF-α (TNF)Th2STAT6STAT5AIL13TfhIL21Th17IL17ATregCCR8STAT5BTGFB1T cell exhaustionCTLA4LAG3TIM-3 (HAVCR2)GZMB
Genes (34): CD68 KIR2DL3 LAG3 KIR2DL4 KIR3DL3 STAT1 KIR3DL1 VSIG4 STAT5A IL21 IRF5 GZMB CTLA4 KIR3DL2 IL17A STAT4 HLA-DPA1 HLA-DRA STAT6 STIM1 CD80 ITGAM CCR7 CD3E IL10 CD79A TGFB1 CD8B CD3D IL13 CCR8 KIR2DS4 STAT5B HLA-DQB1
